Source: Rummagene, which extracts columns of genes from supplementary tables. Genes are given as human symbols even where the study used another organism, and not in the table's order.

Genes (15): FKBPL, HLA-DQA1, HLA-DQB2, HLA-DRB1, HLA-DRB5, HLA-E, MICB, MPIG6B, NELFE, NOTCH4, NRM, PBX2, SLC44A4, TSBP1, VARS1
Column: 41467_2026_76394_MOESM3_ESM.xlsx-SD1-Unnamed_6

Genes (33): BAG6, BTNL2, C2, C4B, CYP21A2, EHMT2, FKBPL, HLA-DMB, HLA-DOA, HLA-DQA1, HLA-DQB1, HLA-DQB2, HLA-DRB1, HLA-DRB5, HLA-E, HSPA1A, HSPA1B, LSM2, LST1, MICB, MPIG6B, NCR3, NELFE, NOTCH4, NRM, PBX2, PSMB9, SKIC2, SLC44A4, TNXB, TRIM26, TSBP1, VARS1
Column: 41467_2026_76394_MOESM3_ESM.xlsx-SD2-Unnamed_6

Genes (462): ABCA13, ABCB1, ABCF1, ABHD16A, ABI3, ABLIM1, ADAM19, ADARB1, ADK, AFF3, AGER, AGPAT1, AIF1, AIM2, ALS2CL, ANKRD55, ANPEP, AOAH, AP3M2, APBA2, APOBEC3H, APOM, ARID5B, ARK2C, ASIC1, ATAT1, ATF6B, ATOX1, ATP5MF, ATP6V1G2, B3GALT4, B9D2, BAG6, BAK1, BANK1, BATF, BATF2, BCL11A, BCL11B, BLK, BPI, BRD2, BTLA, BTNL2, C1QB, C2, C4A, C4B, C6orf136, C6orf15, C6orf47, CALR, CASP5, CCHCR1, CCR7, CD200, CD22, CD40LG, CD5, CD6, CD7, CD79A, CD79B, CD8A, CD8B, CDA, CDC42EP4, CDCA7L, CDH23, CDSN, CEP41, CERK, CFB, CHERP, CHN1, CISH, CKB, CLEC5A, CLIC1, CLTCL1, CMC1, CNTNAP1, CNTNAP2, COBLL1, COCH, COL11A2, COL19A1, COLQ, CR2, CRIP2, CRISP3, CSF3R, CSNK2B, CTLA4, CTSG, CUEDC2, CUTA, CXCL10, CXCR5, CXCR6, CYP21A2, CYTH3, DACT1, DAPK1, DAXX, DBN1, DDAH2, DDR1, DDX39B, DEF8, DHX16, DHX30, DKK3, DMTN, DNAH1, DNAJB2, DUSP3, DXO, EBF1, ECRG4, EDAR, EDEM2, EEIG1, EGFL8, EGR2, EHBP1L1, EHMT2, EIF2AK3, ENO3, EOMES, EPHA1, EPHB6, EPHX2, ERG, F5, FAM13A, FAM171A1, FAM177B, FBLN7, FCER2, FCGR1A, FCRLA, FEZ1, FHIT, FKBPL, FLNA, FLOT1, FOXP3, FXYD7, FYB1, GABBR1, GBP1, GBP2, GDAP2, GEN1, GNAO1, GNL1, GNLY, GNPDA1, GOLGA2, GPANK1, GPR183, GPSM3, GTF2H4, GZMK, HBD, HEBP2, HKDC1, HLA-A, HLA-B, HLA-C, HLA-DMA, HLA-DMB, HLA-DOA, HLA-DOB, HLA-DPA1, HLA-DPB1, HLA-DQA1, HLA-DQA2, HLA-DQB1, HLA-DQB2, HLA-DRA, HLA-DRB1, HLA-DRB5, HLA-E, HLA-F, HLA-G, HMOX1, HNRNPM, HSD17B8, HSPA1A, HSPA1B, HSPA1L, ID2, IER3, IL21R, IL2RA, IL34, INPP4B, IRF4, ISM1, ITGAE, ITPR3, JCHAIN, KAT14, KIFC1, KIR3DL2, KLHL14, KLRB1, KMO, KRT72, KRT73, L3MBTL2, LAG3, LAMA5, LARGE1, LCN2, LDLRAP1, LEF1, LEMD2, LPCAT2, LRIG1, LRRN3, LSM2, LST1, LTA, LTB, LY6G5B, LY6G5C, LY6G6C, LY6G6D, LY6G6F, LY6G6F-LY6G6D, LYN, LYPD2, MAL, MANF, MCCD1, MDC1, MDFIC, MEOX1, MEST, MICA, MICAL1, MICB, MISP3, MOB3B, MPIG6B, MPO, MRPS18A, MRPS18B, MRPS26, MRPS5, MSH5, MSRB2, MT1F, MT1X, MT2A, MTSS1, MUC21, MUC22, MUCL3, MVB12B, MYBBP1A, MYH10, MYRIP, NAA16, NAT9, NCALD, NCR3, NDRG1, NELFE, NELL2, NENF, NET1, NEU1, NFKBIL1, NOD1, NOTCH4, NPC2, NRCAM, NRM, NSG1, NSUN2, NT5E, OSBPL10, OXNAD1, PAQR8, PARP1, PARP2, PARP9, PBX2, PDGFRB, PFDN6, PHF1, PHGDH, PHTF2, PIK3IP1, PLAAT4, PLEKHB1, PLLP, PLOD3, PNOC, POLB, POLR1H, POLR2G, POU5F1, PPP1R10, PPP1R11, PPP1R14A, PPP1R18, PPT2, PRCP, PRF1, PRICKLE1, PRKAR1B, PRR3, PRRC2A, PRRT1, PSEN1, PSMA4, PSMB10, PSMB8, PSMB9, PSME1, PSORS1C1, PSORS1C2, PTPN6, QPCT, QSOX2, R3HCC1L, RAB11FIP5, RAB5A, REG4, RETREG1, RGL2, RGS12, RHOU, RIMKLB, RING1, RNF114, RNF39, RNF5, RPL34, RPP21, RPS18, RPS6KA1, RRP36, RTP4, RXRB, S100B, SAFB, SALL4, SAPCD1, SCRN1, SEC13, SELENBP1, SERPINB6, SERPING1, SESN1, SFRP5, SFTA2, SH3BGRL3, SHC2, SHFL, SIT1, SKIC2, SLAMF1, SLC16A10, SLC22A17, SLC25A42, SLC38A11, SLC39A7, SLC44A4, SLC7A8, SMAD3, SMAGP, SMOX, SMPD1, SMPDL3A, SOCS2, SOX8, SPG11, SPRY2, SQSTM1, SSRP1, STAP1, STAT1, SUSD1, TAP1, TAP2, TAPBP, TAPT1, TBC1D4, TCF19, TCF4, TCL1A, THEMIS, TINF2, TMCC3, TMEM44, TNF, TNFRSF13B, TNFRSF17, TNFRSF4, TNPO2, TNS1, TNXB, TOMM22, TPD52, TPM2, TPR, TRABD2A, TRAT1, TRIB2, TRIM10, TRIM15, TRIM26, TRIM27, TRIM31, TRIM39, TRIM39-RPP21, TRIM40, TRPV2, TSBP1, TSPAN13, TSPAN18, TSSC4, TUBB, TXNDC5, UBE2L6, UBE2Z, UBE4A, UBXN6, ULK1, VARS1, VARS2, VASP, VAT1, VMO1, VPREB3, VPS52, VWA7, WARS1, WDFY1, WDR46, WDR97, WEE1, WHR1, WNT7A, XPO5, XRCC6, ZBTB12, ZBTB22, ZBTB42, ZBTB9, ZFP57, ZNF296, ZNF365, ZNF414, ZNF672, ZNF683
Column: 41467_2026_76394_MOESM3_ESM.xlsx-SD10-Supplementary_data_10_IL-1α_c-aAb_GWAS_Whole_Cohort_FUMA_mapped_genes

Genes (466): ABCA13, ABCB1, ABCF1, ABHD16A, ABI3, ABLIM1, ADAM19, ADARB1, ADK, AFF3, AGER, AGPAT1, AIF1, AIM2, ALS2CL, ANKRD55, ANPEP, AOAH, AP3M2, APBA2, APOBEC3H, APOM, ARID5B, ARK2C, ASIC1, ATAT1, ATF6B, ATOX1, ATP5MF, ATP6V1G2, B3GALT4, B9D2, BAG6, BAK1, BANK1, BATF, BATF2, BCL11A, BCL11B, BLK, BPI, BRD2, BTLA, BTNL2, C1QB, C2, C4A, C4B, C6orf136, C6orf15, C6orf47, CALR, CASP5, CCHCR1, CCR7, CD200, CD22, CD40LG, CD5, CD6, CD7, CD79A, CD79B, CD8A, CD8B, CDA, CDC42EP4, CDCA7L, CDH23, CDSN, CEP41, CERK, CFB, CHERP, CHN1, CISH, CKB, CLEC5A, CLIC1, CLTCL1, CMC1, CNTNAP1, CNTNAP2, COBLL1, COCH, COL11A2, COL19A1, COLQ, CR2, CRIP2, CRISP3, CSF3R, CSNK2B, CTLA4, CTSG, CUEDC2, CUTA, CXCL10, CXCR5, CXCR6, CYP21A2, CYTH3, DACT1, DAPK1, DAXX, DBN1, DDAH2, DDR1, DDX39B, DEF8, DHX16, DHX30, DKK3, DMTN, DNAH1, DNAJB2, DUSP3, DXO, EBF1, ECRG4, EDAR, EDEM2, EEIG1, EGFL8, EGR2, EHBP1L1, EHMT2, EIF2AK3, ENO3, EOMES, EPHA1, EPHB6, EPHX2, ERG, F5, FAM13A, FAM171A1, FAM177B, FBLN7, FCER2, FCGBP, FCGR1A, FCRLA, FEZ1, FHIT, FKBPL, FLNA, FLOT1, FOXP3, FXYD7, FYB1, GABBR1, GBP1, GBP2, GDAP2, GEN1, GNAO1, GNL1, GNLY, GNPDA1, GOLGA2, GPANK1, GPR183, GPSM3, GTF2H4, GZMK, HBD, HEBP2, HFE, HKDC1, HLA-A, HLA-B, HLA-C, HLA-DMA, HLA-DMB, HLA-DOA, HLA-DOB, HLA-DPA1, HLA-DPB1, HLA-DQA1, HLA-DQA2, HLA-DQB1, HLA-DQB2, HLA-DQB3, HLA-DRA, HLA-DRB1, HLA-DRB5, HLA-E, HLA-F, HLA-G, HMOX1, HNRNPM, HSD17B8, HSPA1A, HSPA1B, HSPA1L, ID2, IER3, IL21R, IL2RA, IL34, INPP4B, IRF4, ISM1, ITGAE, ITPR3, JCHAIN, KIFC1, KIR3DL2, KLHL14, KLRB1, KMO, KRT72, KRT73, L3MBTL2, LAG3, LAMA5, LARGE1, LCN2, LDLRAP1, LEF1, LEMD2, LPCAT2, LRIG1, LRRN3, LSM2, LST1, LTA, LTB, LY6G5B, LY6G5C, LY6G6C, LY6G6D, LY6G6F, LYN, LYPD2, MAL, MANF, MCCD1, MDC1, MDFIC, MEOX1, MEST, MICA, MICAL1, MICB, MMP28, MOB3B, MPIG6B, MPO, MRPS18A, MRPS18B, MRPS26, MRPS5, MSH5, MSRB2, MT1F, MT1X, MT2A, MTSS1, MUC21, MUC22, MUCL3, MVB12B, MYBBP1A, MYH10, MYRIP, NAA16, NAT9, NCALD, NCR3, NDRG1, NELFE, NELL2, NENF, NET1, NEU1, NFKBIL1, NOD1, NOTCH4, NPC2, NRCAM, NRM, NSG1, NSUN2, NT5E, OSBPL10, OXNAD1, PAQR8, PARP1, PARP2, PARP9, PBX2, PDGFRB, PDK3, PFDN6, PHF1, PHGDH, PHTF2, PIK3IP1, PLAAT4, PLEKHB1, PLLP, PLOD3, PNOC, POLB, POLR1H, POLR2G, POU5F1, PPP1R10, PPP1R11, PPP1R14A, PPP1R18, PPT2, PRAG1, PRCP, PRF1, PRICKLE1, PRKAR1B, PRR3, PRRC2A, PRRT1, PSEN1, PSMA4, PSMB10, PSMB8, PSMB9, PSME1, PSORS1C1, PSORS1C2, PTPN6, QPCT, QSOX2, R3HCC1L, RAB11FIP5, RAB5A, REG4, RETREG1, RGL2, RGS12, RHOU, RIMKLB, RING1, RNF114, RNF39, RNF5, RPL34, RPP21, RPS18, RPS6KA1, RRP36, RTP4, RXRB, S100B, SAFB, SALL4, SAPCD1, SCRN1, SEC13, SELENBP1, SERPINB6, SERPING1, SESN1, SFRP5, SFTA2, SH3BGRL3, SHC2, SHFL, SIT1, SKIC2, SLAMF1, SLC16A10, SLC22A17, SLC25A42, SLC38A11, SLC39A7, SLC44A4, SLC7A8, SMAD3, SMAGP, SMOX, SMPD1, SMPDL3A, SOCS2, SOX8, SPG11, SPON1, SPRY2, SQSTM1, SSRP1, STAP1, STAT1, SUSD1, TAP1, TAP2, TAPBP, TAPT1, TBC1D4, TCF19, TCF4, TCL1A, THEMIS, TINF2, TMCC3, TMEM44, TNF, TNFRSF13B, TNFRSF17, TNFRSF4, TNPO2, TNS1, TNXB, TOMM22, TPD52, TPM2, TPR, TRABD2A, TRAT1, TRIB2, TRIM10, TRIM15, TRIM26, TRIM27, TRIM31, TRIM39, TRIM39-RPP21, TRIM40, TRPV2, TSBP1, TSPAN13, TSPAN18, TSSC4, TUBB, TXNDC5, UBE2L6, UBE2Z, UBE4A, UBXN6, ULK1, VARS1, VARS2, VASP, VAT1, VMO1, VPREB3, VPS52, VWA7, WARS1, WDFY1, WDR46, WDR97, WEE1, WHR1, WNT7A, XPO5, XRCC6, ZBTB12, ZBTB22, ZBTB42, ZBTB9, ZFP57, ZNF296, ZNF365, ZNF414, ZNF672, ZNF683
Column: 41467_2026_76394_MOESM3_ESM.xlsx-SD10-Unnamed_1

Genes (71): ABCF1, ABHD16A, AGER, AGPAT1, APOM, ATF6B, ATP6V1G2, BTNL2, C2, C4A, C4B, C6orf15, C6orf47, CDSN, CFB, CLIC1, CSNK2B, CYP21A2, DDAH2, DXO, EGFL8, EHMT2, FKBPL, GNL1, GPANK1, GPSM3, HLA-B, HLA-DOB, HLA-DQA1, HLA-DQB1, HLA-DRB1, HLA-E, HSPA1A, HSPA1B, HSPA1L, LSM2, LST1, LTA, LTB, LY6G5B, LY6G5C, LY6G6C, LY6G6D, LY6G6F, MPIG6B, MSH5, NCR3, NELFE, NEU1, NFKBIL1, NOTCH4, PBX2, PPT2, PRR3, PRRT1, PSMB8, PSMB9, PSORS1C1, RNF5, SAPCD1, SKIC2, SLC44A4, TAP1, TAP2, TNF, TNXB, TSBP1, VARS1, VWA7, WHR1, ZBTB12
Column: 41467_2026_76394_MOESM3_ESM.xlsx-SD11-Supplementary_data_11_IL-1α_c-aAb_Full_Cohort_GWAS_genes_identified_through_MAGMA_gene-based_test

Genes (74): ABCF1, ABHD16A, AGER, AGPAT1, APOM, ATF6B, ATP6V1G2, BTNL2, C2, C4A, C4B, C6orf15, C6orf47, CDSN, CFB, CLIC1, CSNK2B, CYP21A2, DDAH2, DXO, EGFL8, EHMT2, FKBPL, GNL1, GPANK1, GPSM3, HLA-B, HLA-DOB, HLA-DQA1, HLA-DQB1, HLA-DQB2, HLA-DRB1, HLA-DRB5, HLA-E, HSPA1A, HSPA1B, HSPA1L, LSM2, LST1, LTA, LTB, LY6G5B, LY6G5C, LY6G6C, LY6G6D, LY6G6F, MICB, MPIG6B, MSH5, NCR3, NELFE, NEU1, NFKBIL1, NOTCH4, NRM, PBX2, PPT2, PRRT1, PSMB8, PSMB9, PSORS1C1, RNF5, SAPCD1, SKIC2, SLC44A4, TAP1, TAP2, TNF, TNXB, TSBP1, VARS1, VWA7, WHR1, ZBTB12
Column: 41467_2026_76394_MOESM3_ESM.xlsx-SD12-Supplementary_data_12_IL-1α_c-aAb_Full_Cohort_GWAS_prioritized_candidate_genes; 41467_2026_76394_MOESM3_ESM.xlsx-SD12-Unnamed_1

Genes (252): ABCB4, ABHD16A, ABLIM1, ADAM23, ADK, AGER, AGPAT1, AIF1, AIM2, ALS2CL, AOAH, APBA2, APOM, ARID5B, ATF6B, ATP6V1G2, B3GALT4, B9D2, BACH2, BAG6, BAK1, BANK1, BATF, BCL11A, BCL11B, BLK, BRD2, BTLA, BTNL2, C1QB, C2, C4A, C4B, CCR7, CD200, CD22, CD5, CD6, CD7, CD79A, CD79B, CD8B, CDCA7L, CEP41, CERK, CFB, CHERP, CLIC1, CLTCL1, CNTNAP1, CNTNAP2, COCH, COL11A2, COL19A1, CR2, CSNK2B, CTLA4, CUEDC2, CUTA, CXCL10, CXCR5, CYP21A2, DAXX, DDAH2, DDX39B, DEF8, DHX30, DUSP3, DXO, EDAR, EDEM2, EEIG1, EGFL8, EHMT2, EIF1B, EIF2AK3, EOMES, EPHA1, EPHA4, EPHB6, EPHX2, FAM171A1, FCER2, FHIT, FKBPL, FOXP3, FYB1, GBP1, GBP2, GEN1, GNAO1, GPANK1, GPSM3, GZMK, HKDC1, HLA-B, HLA-C, HLA-DMA, HLA-DMB, HLA-DOA, HLA-DOB, HLA-DPA1, HLA-DPB1, HLA-DQA1, HLA-DQA2, HLA-DQB1, HLA-DQB2, HLA-DRA, HLA-DRB1, HLA-DRB5, HNRNPM, HSD17B8, HSPA1B, HSPA1L, IL2RA, IL34, IRF4, ITGAE, JCHAIN, KIFC1, KIR3DL2, KLHL14, LARGE1, LDLRAP1, LEF1, LPCAT2, LRIG1, LRRN3, LSM2, LST1, LTA, LTB, LY6G5B, LY6G5C, LY6G6C, LY6G6F, MANF, MICA, MICB, MISP3, MPIG6B, MRPS18A, MSH5, MT1F, MT1X, MT2A, MYBBP1A, NAT9, NCR3, NELFE, NELL2, NENF, NEU1, NFKBIL1, NOTCH4, NRCAM, NT5E, OXNAD1, PAQR8, PBX2, PHF1, PHTF2, PIK3IP1, PLAAT4, PLEKHB1, PLLP, PNOC, POLB, PPT2, PRCP, PRICKLE1, PRKAR1B, PRRC2A, PRRT1, PSMB10, PSMB8, PSMB9, PSME1, QSOX2, RAB5A, REG4, RETREG1, RGL2, RNF114, RNF5, RPL34, RPS18, RPS6KA1, RRP36, RXRB, SAFB, SAPCD1, SDHAF2, SEC13, SERPINB6, SERPING1, SH3BGRL3, SIT1, SKIC2, SLAMF1, SLC16A10, SLC22A17, SLC39A7, SLC44A4, SMAD3, SOX8, SQSTM1, SSRP1, STAP1, STAT1, SUSD1, SYNGAP1, TAP1, TAP2, TAPBP, TAPT1, TCF4, TCL1A, TINF2, TNF, TNFRSF17, TNFRSF4, TNPO2, TNXB, TOMM22, TP53INP2, TPD52, TRABD2A, TRAT1, TSBP1, TSPAN13, TSPAN18, TXNDC5, UBE2J1, UBE2L6, UBE2Z, VASP, VPREB3, VPS52, VWA7, WARS1, WDFY1, WDR46, WHR1, WNT10A, XPO5, XRCC6, ZBTB12, ZBTB22, ZBTB9, ZNF365, ZNF672
Column: 41467_2026_76394_MOESM3_ESM.xlsx-SD13-Supplementary_data_13_IL-6_c-aAb_GWAS_Whole_Cohort_FUMA_mapped_genes

Genes (254): ABCB4, ABHD16A, ABLIM1, ADAM23, ADK, AGER, AGPAT1, AIF1, AIM2, ALS2CL, AOAH, APBA2, APOM, ARID5B, ATF6B, ATP6V1G2, B3GALT4, B9D2, BACH2, BAG6, BAK1, BANK1, BATF, BCL11A, BCL11B, BLK, BRD2, BTLA, BTNL2, C1QB, C2, C4A, C4B, CCR7, CD200, CD22, CD5, CD6, CD7, CD79A, CD79B, CD8B, CDCA7L, CEP41, CERK, CFB, CHERP, CLIC1, CLTCL1, CNTNAP1, CNTNAP2, COCH, COL11A2, COL19A1, CR2, CSNK2B, CTLA4, CUEDC2, CUTA, CXCL10, CXCR5, CYP21A2, DAXX, DDAH2, DDX39B, DEF8, DHX30, DUSP3, DXO, EDAR, EDEM2, EEIG1, EGFL8, EHMT2, EIF1B, EIF2AK3, EOMES, EPHA1, EPHA4, EPHB6, EPHX2, FAM171A1, FCER2, FCGBP, FHIT, FKBPL, FOXP3, FYB1, GBP1, GBP2, GEN1, GNAO1, GPANK1, GPSM3, GZMK, HKDC1, HLA-B, HLA-C, HLA-DMA, HLA-DMB, HLA-DOA, HLA-DOB, HLA-DPA1, HLA-DPB1, HLA-DQA1, HLA-DQA2, HLA-DQB1, HLA-DQB2, HLA-DRA, HLA-DRB1, HLA-DRB5, HNRNPM, HSD17B8, HSPA1B, HSPA1L, IL2RA, IL34, IRF4, ITGAE, JCHAIN, KIFC1, KIR3DL2, KLHL14, LARGE1, LDLRAP1, LEF1, LPCAT2, LRIG1, LRRN3, LSM2, LST1, LTA, LTB, LY6G5B, LY6G5C, LY6G6C, LY6G6F, MANF, MICA, MICB, MMP28, MPIG6B, MRPS18A, MSH5, MT1F, MT1X, MT2A, MYBBP1A, NAT9, NCR3, NELFE, NELL2, NENF, NEU1, NFKBIL1, NOTCH4, NRCAM, NT5E, OXNAD1, PAQR8, PBX2, PHF1, PHTF2, PIK3IP1, PLAAT4, PLEKHB1, PLLP, PNOC, POLB, PPT2, PRAG1, PRCP, PRICKLE1, PRKAR1B, PRRC2A, PRRT1, PSMB10, PSMB8, PSMB9, PSME1, QSOX2, RAB5A, REG4, RETREG1, RGL2, RNF114, RNF5, RPL34, RPS18, RPS6KA1, RRP36, RXRB, SAFB, SAPCD1, SDHAF2, SEC13, SERPINB6, SERPING1, SH3BGRL3, SIT1, SKIC2, SLAMF1, SLC16A10, SLC22A17, SLC39A7, SLC44A4, SMAD3, SOX8, SQSTM1, SSRP1, STAP1, STAT1, SUSD1, SYNGAP1, TAP1, TAP2, TAPBP, TAPT1, TCF4, TCL1A, TINF2, TNF, TNFRSF17, TNFRSF4, TNPO2, TNXB, TOMM22, TP53INP2, TPD52, TRABD2A, TRAT1, TSBP1, TSPAN13, TSPAN18, TXNDC5, UBE2J1, UBE2L6, UBE2Z, VASP, VPREB3, VPS52, VWA7, WARS1, WDFY1, WDR46, WHR1, WNT10A, XPO5, XRCC6, ZBTB12, ZBTB22, ZBTB9, ZNF365, ZNF672
Column: 41467_2026_76394_MOESM3_ESM.xlsx-SD13-Unnamed_1

Genes (5): BTNL2, HLA-DQA1, HLA-DQB1, HLA-DRA, HLA-DRB1
Column: 41467_2026_76394_MOESM3_ESM.xlsx-SD14-Supplementary_data_14_IL-6_c-aAb_Full_Cohort_GWAS_genes_identified_through_MAGMA_gene-based_test

Genes (6): BTNL2, HLA-DQA1, HLA-DQB1, HLA-DRA, HLA-DRB1, TSBP1
Column: 41467_2026_76394_MOESM3_ESM.xlsx-SD15-Supplementary_data_15_IL-6_c-aAb_Full_Cohort_GWAS_prioritized_candidate_genes; 41467_2026_76394_MOESM3_ESM.xlsx-SD15-Unnamed_1

Genes (10): ABCF1, GNL1, HLA-E, IFNA10, IFNA13, IFNA16, IFNA6, IFNA7, KLHL9, PRR3
Column: 41467_2026_76394_MOESM3_ESM.xlsx-SD17-Supplementary_data_17_IL-10_c-aAb_Full_Cohort_GWAS_genes_identified_through_MAGMA_gene-based_test

Genes (5): ABCF1, GNL1, HLA-E, IFNA10, KLHL9
Column: 41467_2026_76394_MOESM3_ESM.xlsx-SD18-Supplementary_data_18_IL-10_c-aAb_Full_Cohort_GWAS_prioritized_candidate_genes; 41467_2026_76394_MOESM3_ESM.xlsx-SD18-Unnamed_1

Genes (52): AGER, AGPAT1, AOAH, AP3M2, ATF6B, B9D2, C2, C4A, C4B, CFB, CHN1, CLIC1, CYP21A2, DDAH2, DEF8, DXO, EHMT2, HLA-DMA, HLA-DOA, HLA-DOB, HLA-DQA1, HLA-DQA2, HLA-DQB1, HLA-DQB2, HLA-DRA, HLA-DRB1, HLA-DRB5, HSPA1B, HSPA1L, INPP4B, ITPR3, LRIG1, LY6G5B, LY6G5C, MEOX1, NOTCH4, PBX2, PRRT1, PSMB9, RAB5A, RNF5, RPL34, SSRP1, TAP1, TAP2, TAPT1, TINF2, TNXB, VPS52, WHR1, XRCC6, ZNF672
Column: 41467_2026_76394_MOESM3_ESM.xlsx-SD19-Supplementary_data_19_GM-CSF_c-aAb_GWAS_Whole_Cohort_FUMA_mapped_genes; 41467_2026_76394_MOESM3_ESM.xlsx-SD19-Unnamed_1

Genes (39): AGER, AGPAT1, C4A, C4B, CLIC1, DXO, EGFL8, EHMT2, GPSM3, HLA-DQA1, HLA-DQB1, HLA-DQB2, HLA-DRB1, HLA-DRB5, HSPA1A, HSPA1B, HSPA1L, LSM2, LST1, MSH5, NCR3, NOTCH4, PBX2, PPT2, PRRT1, PSMB8, PSMB9, RNF5, SAPCD1, SKIC2, SLC44A4, TAP1, TAP2, TNXB, TSBP1, VARS1, VWA7, WHR1, ZBTB12
Column: 41467_2026_76394_MOESM3_ESM.xlsx-SD23-Supplementary_data_23_Shared_candidate_genes_for_female_and_male_specific_IL-1α_c-aAb_GWASs; 41467_2026_76394_MOESM3_ESM.xlsx-SD23-Unnamed_1

Genes (21): ABHD16A, APOM, ATF6B, BTNL2, C2, C6orf47, CSNK2B, CYP21A2, DDAH2, FKBPL, GPANK1, HLA-DMB, LY6G5B, LY6G5C, LY6G6C, LY6G6D, LY6G6F, MPIG6B, NELFE, NEU1, TNF
Column: 41467_2026_76394_MOESM3_ESM.xlsx-SD24-Supplementary_data_24_Sex-specific_candidate_genes_for_female_and_male_specific_IL-1α_c-aAb_GWASs; 41467_2026_76394_MOESM3_ESM.xlsx-SD24-Unnamed_1

Paper: PMC13594223
